Gene lists read by software from the paper's tables and supplementary files (Rummagene). Names were converted to human gene symbols, whatever the organism studied; row order is not kept.

Genes (1318): MED11, PRMT3, KIAA1328, SLC10A2, CLEC5A, DRC8, EZR, LRRC38, APEX2, POLR3B, DDAH1, ARPC5L, AMN, SLC34A1, FAR2, ARL14EP, PEX5L, STAM, SRCIN1, CCNL1, KCNA2, NOS1AP, ACP6, RBAK, APC, PPDPF, YPEL5, ZNF655, ISX, RAC2, PPP1R16A, NOVA2, LRRC3B, RNF20, CUX1, ANKRD44, FEZ2, RAB14, HS6ST1, RBM41, STK24, KCNA4, HOXB5, TMEM44, ATE1, NKAP, ZFAND3, FAM3C, SLC37A1, GATAD2B, CHAC2, GAGE1, ZNF624, ELF5, GTF2H1, GABRD, GYS2, MARCKS, ANKDD1B, OR2H2, SLC17A8, PEX7, RPEL1, ACTN1, PPHLN1, RPL7, UBE2Q1, RFX5, ATP6AP2, AASS, RMND5A, CRBN, CCDC171, CFAP69, SERP1, ACTRT3, ALOX15, GVQW3, CAMSAP1, ZBTB46, SOX8, CERS6, CPA6, MAP1LC3B2, ZNF782, TCEAL6, ATF1, STC2, ZNF518A, GRIN3A, GABBR2, CLSTN2, ITPR2, WDR82, FAM107B, BHMT, NWD2, SALL4, ROCK1, UBASH3B, SLC30A9, ALK, RSPO4, CPE, PIGN, NUP153, RPS20, PDE1A, TXK, GABPB1, LCT, HOMER2, ZBTB33, ALG11, FGF7, SOX17, SLC5A12, TENT5A, SMG1, ANKMY2, SHISA2, SH3BGRL2, GLIS2, LRRN3, PSMA4, LGALSL, PRKAA2, NSFL1C, FAABTP, TCEAL4, ECHS1, POLR3E, SP100, SLC15A4, CHM, ADAM28, PTCH1, SLU7, COX8C, ZNF397, TRDN, HBEGF, PGM5, PMP2, BCAT1, SHOX2, ZNF705D, IRF6, FAF2, NUP155, PSORS1C2, PPDPFL, NIPSNAP3B, PCGF3, PCSK5, CDK2AP1, C1QTNF9B, CEP135, DTWD2, CHP1, DNAH5, TMTC3, MBNL2, ANKRD27, TMEM65, PLEKHF2, SNAP91, NELFCD, KGD4, PRDM16, JAM3, ZNF114, DHRS13, F2RL2, DEDD2, YWHAE, AIG1, GLMN, GLRX5, MAGEH1, ARFGEF1, EDIL3, BRS3, CHRNA6, MSX2, DCLRE1B, TFRC, BEX1, TTPA, KPNA3, MYCL, CDC42EP1, RAB26, SYNPO2, ATP8A1, THUMPD2, DHX8, SLC25A46, CCR6, GPR107, DNMT3A, SMIM30, C16orf54, FBXO30, ADRB3, THAP10, FAM8A1, SOCS2, COMMD3-BMI1, LNX2, CIP2A, ZNF587, GADL1, PANX1, TSPYL6, CRYBG3, CHMP5, PRKAR2B, SLCO1A2, PTPRT, TRIL, TMEM150C, FGFR1OP2, FUOM, UPP2, USP6, TENT4B, CBLN1, TIMM21, NUS1, CEP170, UBE3A, RAB10, MEX3B, ARHGAP42, TNFRSF10D, TSPAN6, SERPINB13, VWA2, BCLAF3, ARMH4, EML5, CLEC2B, ULBP1, ANKRD35, WIPF1, AMFR, TMEM88, CAVIN1, MAK16, KBTBD8, SFXN2, ATRN, H2BW2, KIF5C, RTKN2, EVI5, DDX60L, SENP5, CUEDC1, ADAMTS18, ITSN2, CDK7, DARS1, NEDD4, CAMKMT, KCND2, BBS7, PMAIP1, KIF27, PCGF6, SPATA31D3, DCHS2, C11orf21, KAT2B, NAPEPLD, MCAM, NR4A3, EEF1E1, TTLL7, DAG1, TRPC6, MTMR12, KCNJ13, ERCC6, IDS, WRN, STK32A, OR8A1, PSTPIP2, KRAS, SIRPA, CREB3L2, LHFPL4, USF2, SACS, C1QTNF6, ZNF555, POLQ, PARP16, CNDP2, BRI3BP, RAB8B, FMN1, RHOBTB1, ZNF84, DLGAP1, FUT9, GLT6D1, WASF3, RAD23A, SFT2D3, EPAS1, LILRA6, SERTM1, MAP7, AHCYL2, TREML1, ADI1, MEGF10, ICE2, GNPAT, INO80C, FGB, RADX, SPATA45, JMY, KRTAP5-10, ZNRF2, PIK3CA, TMED5, NECAP1, ITGA6, GAP43, MAP3K13, SLC12A3, GPR151, MIIP, SOS2, XAF1, PLCG2, STXBP6, SLC40A1, CGGBP1, TRPM5, OSR2, PDE4D, WDR33, TLR4, CDH19, MRPS33, MAP1LC3B, BMPR2, TMEM150A, CBX1, PRF1, MMAB, ZNF253, C18orf54, RBM14, AKR1C2, WNT8A, GCLM, CLCNKB, PSIP1, TOX4, PDYN, E2F6, CHORDC1, SORCS1, CTPS1, UBXN7, TSPAN2, ZNF705A, DSC2, UBE2L6, HTN3, UBB, PSMC4, PDE9A, SLC6A3, ZNF440, C2CD2, KHDRBS2, OR51A7, ANKS1A, LRRC57, ERG, H2BC18, TOPORS, SETX, MUC6, ARID5A, TFDP2, PRSS56, ZRANB2, SEPTIN7, MYOZ2, CLCN4, DUSP1, GDF10, LAPTM4B, HTR2A, TMEM183A, BTN3A2, TNPO1, NSMAF, C6orf132, RABEP1, GPR37L1, SOCS7, LRGUK, ZSCAN29, TNFRSF9, CDC27, BMP6, IBTK, KCNMB2, CSGALNACT2, TLL1, KPNA5, EXOC6, CGA, KRT222, MBNL1, ITPRIPL2, GBP6, ADAMTS19, CACHD1, ACO1, ARHGAP19, BMP3, SEC16B, CRHBP, H4C15, MCOLN2, GOLT1B, ZNF260, RLIM, TMEM230, UEVLD, RNF40, ZNF8, PARP11, AGK, IFNA8, ETFBKMT, SPRY1, ARMC2, RBM25, KLF6, PHF7, OARD1, KIFAP3, ZCCHC14, IFRD1, NAA25, ERRFI1, MRPL4, GPR180, CRIM1, DROSHA, THSD7A, DNAJA2, CYP1B1, MFAP1, SSR3, PI4K2B, BMI1, SEMA3D, MOB3B, IQGAP2, DDX3X, SORCS3, UGT2B7, CERT1, FOXO3, PCLO, ARAP2, CEP68, NUGGC, TRPV1, IGF1R, KLF1, DMC1, CHD6, HLCS, WDR41, FNDC3A, LHX6, FLRT3, CLMB, FBXO32, HADHB, ATP2A1, ANK1, MRPL50, ANP32A, ZNF568, ZNF354C, METTL13, MS4A6A, UBL4A, PNPO, NPR2, CA5B, STX2, PALS1, HDAC2, KDSR, MAPK4, FPR3, GPR65, GOLGB1, ZBTB12, PARD6G, ZNF273, TAX1BP1, OXGR1, PSMD12, CDC73, COL11A1, SMIM10L2A, EPS8L1, STIM2, SEC22C, LDB3, GIMAP1, MRPL45, DCBLD2, DERL1, UBXN4, NPFFR1, ANKRD29, MATN1, TSPAN12, ZNF556, SURF4, PLEKHA8, PPP1R3E, METTL14, PABPC1, SEPTIN3, LSG1, SRSF2, HPS4, ZNF552, EID2, VPS37B, LSM8, GIN1, SRSF10, GCSH, C9orf153, LDLRAD3, ELMO2, BPNT2, C4orf33, RAN, HOXA1, USP30, DPPA4, ZNF596, SBF2, KL, PRDM6, INVS, MAN1C1, PROSER3, SOAT1, RPL22L1, HEXIM2, IPO8, TP53RK, ZNF554, SOS1, NFYA, TRIM38, KRT38, TNFSF8, MS4A1, ZNF571, PARP1, COXFA4L3, ITPRIP, LIFR, MARVELD2, ANKRD45, TRAPPC10, DYNC1LI2, TCAF1, SCML2, TSN, ZNF202, ZNF436, CLCN3, STX6, ZDHHC20, RSU1, MGAT4A, SEC14L4, MAN2A2, ARHGAP12, PGAM1, GPD1L, MCMDC2, PRKG2, CNIH4, ZNF449, ANK2, SHC1, SNAPC5, RAB43, MRPL51, SLC16A9, ASPH, OR2J3, SLC38A2, PNPLA8, POU3F3, AZIN1, OR2B11, SOX21, NCS1, C9, TAF1, GTF3C4, PYROXD1, PTPRC, PRDM5, GARNL3, CHMP7, BTN3A1, CEP72, ZNF576, TTL, PPP6C, UNC80, ZNF501, TAFA4, SLC39A9, YWHAQ, FSBP, WDR7, CD96, CST3, ATP8B4, RNF213, SIX3, CAMKK2, ZFP14, CTR9, TMEM119, TM4SF5, COX7C, MLH1, RFNG, ZNHIT6, ERICH3, GJB2, ELOA, MLLT11, RNF43, TSLIG2, RNF39, FZD3, CEP97, DLK1, MYBL1, ERGIC2, PUS7L, PHYH, COA7, CHST15, HNRNPD, NEFL, POLR3G, IMPG1, CFAP90, RSAD2, ZNF460, PHF20L1, MAD2L1, NIPAL4, TBCD, RNF8, EIF4H, SPDYA, UBE2J1, DDX5, POLR3F, SLC1A7, BORCS7, CDC42EP4, SPOCK2, PIGA, OTX2, GMPS, STK38L, SLC6A20, ZNF334, CLCNKA, KATNBL1, DNAJA3, IL2RA, FBN1, SLC66A3, PPRC1, EIF2AK2, ANKRD10, DAOA, UBC, TSEN15, SNTG1, THAP2, TCEAL9, LIN9, PNPLA4, ZNF740, GPRASP2, FN1, S100A7A, RARRES1, RSRC1, TTI1, MGAT4C, CD40, LAMTOR3, GLYR1, CUX2, PATZ1, SLC9A2, NKD2, CSNK1G1, GAS6, SYT17, PDE12, SMARCE1, LZTS3, KCNK1, RUBCNL, CLVS2, CCDC184, OR6Y1, SBSPON, TMEM170B, OR2A5, RDH11, PCNX1, STX17, MMP16, AFG2A, STK40, PECR, RFX7, EFEMP1, ZBTB11, CD69, HLA-DPA1, FOXP2, SLC25A12, OR2T33, PIK3CB, ALKBH5, AQP11, PEDS1, LRP8, OR52A5, TMOD2, STAC, CARF, APPBP2, NCOA7, CNTNAP4, GPHRB, ENPP6, ABHD13, BUB3, SUZ12, PPP1R11, ZNF514, FYTTD1, QTRT2, NMT1, PAG1, CD163L1, SFXN1, MARF1, TMEM184C, ARK2N, AKAP19, PDCL3, ZNF24, RNF157, TNFAIP6, SCYGR4, DIXDC1, DDX24, PACS1, CCNB1, ERICH5, GOLGA3, ZC3H12C, SIK3, ZXDB, ADAM19, PIAS2, MKNK1, HOXA10, SGCZ, UBL3, E2F8, CRISP3, CACTIN, CCDC25, GPN2, RNF138, SLC16A12, RNF2, MXD1, TLR3, ADIRF, KDELR2, ZBTB16, CTSV, ZNF473, CLDN34, UTY, SCD, GRPEL2, SCN8A, THUMPD1, TACR3, EBF2, ABRAXAS2, MAPRE1, RAP2B, FEM1B, PHB1, MED13L, HTRA3, TECRL, XKR4, HSD17B4, ABCD2, RBM39, RASSF9, C9orf57, ITGB3, PLN, GLO1, ITLN2, NTN4, MRM3, CSF2RB, OR6A2, CRISPLD2, SLFN12L, TUSC1, PROSER1, FANCL, TBCA, ORC4, ZNF486, POLH, KLHL36, IKZF5, PRELID3A, ZNF317, DZIP3, ABHD17A, RPL35A, SPCS1, FAM13C, OR2T2, RBBP5, ZSCAN12, TRMT5, ART3, ZNF146, HOXC13, STX7, KLHDC10, ABCC11, DCAF16, TRIM71, SEPHS1, SMIM31, RFLNB, DCLRE1A, PSMD9, CBLL1, LRRC8C, TRERF1, OR8H1, CYYR1, NIPSNAP3A, SEPTIN8, UCP3, FAM174B, RPAP2, ST6GAL2, KCNN3, ADORA2B, CAPN2, DYRK3, NDFIP2, SNRK, SCAPER, GEMIN2, DSE, NAB1, ZNF790, MED31, NCKAP1L, EMP2, GOLGA8A, KIAA0232, HK1, PLP1, PERP, COL6A5, SGCG, MTMR1, NSF, SORBS3, SIRT3, STYK1, SERTAD4, MEGF11, NSG1, ARHGEF28, EPSTI1, DNAJB13, E2F7, SERPINB10, ATP9A, TBC1D4, LLPH, DOK1, VPS13D, TMEM154, ANXA4, DYRK1A, STRBP, SNX30, PPP1R3C, GAS2L3, VSTM2A, S1PR3, MDFI, NME5, NPR3, RANBP1, BARHL2, OAS3, THAP12, LMO7, FREM1, RAD1, RREB1, FBXW7, RAET1E, TMEM39B, HELLS, ACIN1, TMEM200A, ADGRE3, ZNF331, ZNF620, DDIAS, PTPRJ, PPM1E, TBC1D20, PPM1B, PRUNE2, OR2A12, ARLN, COQ10A, TRIM7, CCRL2, NSD2, TMEM215, SMIM8, RBMXL2, MS4A6E, ADH1B, SLC22A2, KIF14, RGL1, ATP10D, CCNT2, NXPH1, PRKCZ, AGBL3, ZC3H11A, KLHDC1, ZFHX4, TCEAL3, NEDD9, ARSD, PRRT1B, VTI1A, GPBP1, KCNK13, MON1B, COMMD10, COLEC11, RPS6KA6, AKR1A1, EHHADH, GPHRA, GBF1, NDUFB9, KIF5A, GRM1, PSMA8, RPS6KC1, RUNX1T1, TAC1, SNX20, STEAP4, GLI2, CAMTA1, DUSP3, PTCHD1, PRG4, SHE, LTV1, PRR23A, TCF19, ARHGAP35, CEP85L, PRSS16, CPSF7, HPGD, ADGRL1, ZNF471, SLFN12, GPCPD1, PIK3CD, NUDT4, ARRDC2, MSL2, RGS9BP, TXNIP, SV2A, KCNK2, KPNA1, UGT3A1, HOXD10, MKX, EDEM1, COL4A4, SNX12, GPATCH2L, VEGFC, NCBP1, GPR12, ZDHHC14, SLC46A2, BTN3A3, HECTD2, ARL3, TRIM44, LARGE1, WFDC5, KCNJ3, GREM1, CKAP4, ANG, FZD6, H2AZ2, FZD4, ZNF585B, PTPN18, CDC42SE2, ZNF577, ELF4, VSNL1, STXBP5L, RSF1, PREX2, LRRC4C, AMD1, TCHHL1, GLRA3, COL1A2, PPFIBP2, PRKCB, RHOBTB3, TMEM38B, IGSF10, ATOH8, GLI3, EPS15, ZNF134, BRIX1, CYP2C8, TAP1, SEMA7A, CNKSR3, CCDC47, TEKT1, GRIP1, FNDC7, ZMYM4, MYOCD, RFX6, C9orf85, NRF1, TWIST1, TARDBP, ZNF813, EIF1B, ZNF419, NSMCE4A, UBR1, VPS50, PRLR, ZNF33B, SMG7, MAP3K7, KLF2, GLT8D1, FOXK2, PCDH18, PRSS22, TIGD4, FOXE1, OR1D2, SFRP2, KDM6A, MAP3K19, JARID2, ZMYM2, OR8D1, PURG, ATG16L1, SLC22A10, TRPV3, HCCS, PCMTD1, HNRNPA1, ZNF800, QNG1, ATAD2, ADAMTS1, C1S, BNIP3L, ISG20L2, ATAD1, RNF169, OR2T29, STPG1, AK4, TMEM156, PCDH19, TMEM225, OSBPL3, MCOLN3, UTP18, ZNF33A, ADAM10, SUMO3, KCTD9, CREBRF, WDR26, FRMD7, DEXI, SIK2, ZNF648, ERH, MICU2, TSPYL5, FAM110D, LRIG3, KASH5, TASOR, CIB2, THBS1, MTFR1L, ZBTB18, RNF144A, ZNF169, LRRC2, MRPS17, BRSK2, ZNF546, RIN3, ANKRD33B, SLC6A14, FBXL3, TLCD4, LMNTD1, SAV1, PSMC2, INSYN2A, EFNB2, SIK1, ZNF540, TIMM23B, TSLIG3A, TLR10, SLC66A2, ZNF468, CORO2B, SFRP4, CLEC3A, TXNDC17, MAP3K2, VGLL3, INIP, ZNF709, SKIC3, CDKN1B, LAYN, ADCY2, UCHL5, PPIL4, ASXL3, TIMMDC1, DAZL, GPR63, PLXDC1, FUT4, COG6, PDLIM1, IFIT1, ZNF714, HSPA4L, CTDP1, SBF1, USP38, ZNF395, ARHGEF12, BCL6B, PHF21B, ISY1-RAB43, RBP2, ABHD5, STAC2, IDH3A, HPS1, NCAPG, CD33, ZBTB25, SEMA3A, TOP1, ELP3, TMEM165, CCKBR, ENTREP2, LCOR, PEX11A, ZNF90, SEC23IP, SPSB2, OR9A4, CLMN, SLC25A15, IFIT5, VPS26A, ITGA8, MYH10, ANTXR1, TRO, PPP2R5A, TRAPPC11, CCDC179, LIPN, CSN2, DCC, WDR59, BMPR1A, WNT16, PSMB5, CYS1, NEO1, GLCCI1, MAP2K1, SAXO1, H2AC11, CNP, CH25H, RPUSD4, GDI2, CYB5R4, ZDHHC5, TIMM8A, MFSD11, ANKRD17, DNAAF8, RIPOR2, TTC6, TMEM174, PDHB, GPR4, SIPA1L3, PPP1R21, ERO1B, ASPHD2, SEC23A, MERTK, MED12L, USP48, ERI2, DNAJC16, CAPN6, SAMTOR, TCIM, VCF1, SAMD12, TRMT61B, PLSCR4, GALNT10, URAD, ZNF44
Column: aging-13-203543-s001.xlsx-tRF-1_32-Val-CAC-3-Unnamed_1
Caption: Target gene prediction of tDRs was conducted based on TargetScan and Miranda algorithms (**Supplementary Table 1**)

Genes (263): HIC1, NKX6-2, OR4D1, PLXNA1, ZDHHC3, TESMIN, POLR3H, ARHGAP39, WDR33, TMPRSS2, PPIL2, SPATA2, FFAR1, TMEM132D, HCN2, SEPTIN8, TLX2, PPP1R26, DGKD, ZNF469, LIPE, ANAPC11, KLC2, ZBTB7B, FCGR1A, GEMIN7, LRRC14, SLC18A3, EMILIN1, AGRN, OR2C3, MAZ, SYNGAP1, C8orf82, LHX1, SMPD4, GALC, NCS1, ENPP7, GADD45G, PYY, CAMK2N2, NINJ1, INTS1, OSR1, OR10Z1, GIGYF1, RABEP2, FN3KRP, KLF6, ZNF417, MTG2, PTP4A3, SULT4A1, FOXK1, TECPR2, MYOCD, MCF2L2, OVOL1, PPP6R1, SLC22A23, PPARD, SERF2, MADD, C17orf107, RPS6KA2, FOXD3, MIER2, ANKRD13B, CLN8, ELL, TRMT10B, VWA7, SLC12A7, TMEM184A, SIK2, PRND, OLIG3, KIT, INIP, ANKRD63, IDE, RNF40, GMDS, LMTK2, MYCBP2, FBXO28, CD5, HOXB2, PPARA, SLC47A1, MELTF, TMEM51, PTBP1, MSTN, ZNF844, SKA1, GOT2, GALNT2, CDK5R2, HMX2, NDEL1, NTNG2, PCSK6, ISL2, TUBGCP3, RPTOR, SOX4, KLF7, GABRG3, TTC33, CDCA5, GBX2, MARK2, CEND1, CBARP, FBXL19, KCNN3, PMEPA1, RXRA, ANO7, MARVELD3, EXTL3, MBD3, MEX3D, CTDSP2, SLC11A1, TRIR, CASTOR2, SIGIRR, ST3GAL5, P2RY6, SIN3B, HOXC11, EIF4G1, CARHSP1, MDH2, CFAP73, LRRC45, HES7, SPMIP1, PIK3CD, COL12A1, C16orf54, PRDM12, ALPP, HMCES, SDF4, FZD5, YEATS2, TBC1D16, TRAF3, UBR4, MAST3, POU3F1, MAVS, HOXD3, COXFA4L2, RETSAT, KIAA0930, C11orf96, GAS7, HAND1, CRAMP1, CDC42EP2, RPS14, ZNF701, NACC1, SPRING1, ABHD15, PDCL, CYTH2, CASP6, PPT1, CCR7, KDM6B, HARS1, DNAJB6, RPL24, HOXA9, ZCCHC24, ZCCHC14, HIC2, NRDE2, ERCC2, GNAL, SCRT1, ADGRD2, PYCR3, HES4, SZT2, ST8SIA5, PCDH12, NEK8, UBD, CAPN15, GRK1, ELAPOR1, CDKN2B, CEBPB, EGR1, BAK1, CDKN1C, WDR97, CUEDC1, SART3, CCDC3, CRELD2, ODAD3, PDGFB, DPY19L4, SHISAL1, F10, DYNLL2, AP5Z1, ID3, NTSR1, HK1, SNPH, COL27A1, C3orf70, ADM, HAUS5, TSSK6, CLIP2, PTPN1, PLEKHG4B, ADGRA1, B3GALT6, ZNF765, CREBBP, ARB2A, RNF126, PODXL2, RALBP1, FBXO31, FHIP2B, CHST3, BHLHA15, MARF1, NKX6-1, SNCB, ONECUT1, BEAN1, MAPKBP1, EXTL1, ANKLE2, MTERF4, LCN10, DAPP1, FAM168B, CASZ1, CERK, WDR82, SOD3, MGAT4C, MMEL1, TNS4, NKX2-1, ARHGAP27, KICS2, HAPLN2, ASGR2
Column: aging-13-203543-s001.xlsx-tRF-1_28-Gly-CCC-2-Unnamed_1
Caption: Target gene prediction of tDRs was conducted based on TargetScan and Miranda algorithms (**Supplementary Table 1**)

Genes (252): ARMCX6, A4GALT, ZNF354C, SIAE, JAKMIP3, DDB2, ADCY9, OSM, CNGA2, PDK3, MTG2, CLVS2, THTPA, ZNF445, RDH10, ZNF493, FAM240B, HMGA1, GPATCH2L, SEPTIN9, ZNF623, WWC1, DPM2, DUSP16, ATP2A1, BLK, IGDCC3, PRKCA, FKRP, CLSTN2, SLCO2A1, TGM3, MED14, TBL1XR1, PILRB, DUSP22, ZNF532, ST6GALNAC5, AIFM2, SUV39H1, GPC1, CNBP, ASB14, FAAP20, KLF2, TMCO1, PHF8, NKX2-4, GNAL, MRPL34, KCTD3, LAMTOR5, MANBA, SOAT1, SLCO1B3, CNOT9, ELF4, LRRC75A, SLC12A7, TLE3, DAPP1, ALS2, EGFR, TBCEL, IRF4, FCGR2B, GALNT2, FAF2, TIMD4, UNG, PXMP4, VEZT, PTPN3, FAM53C, ARL6IP6, SNTA1, SYNE2, WNT4, DUSP6, CNOT7, IL17A, SP2, CBL, FRMPD2, CKM, CCR10, FMNL3, PXN, KCNS1, NRP2, SLC16A9, GRB10, HSPA12B, FBXL2, OLIG2, ST8SIA5, SLC8A3, RBM33, UNC5B, SCUBE1, GARIN5B, MPV17L, IFIT5, KIF5C, PPP1R12B, IRX6, IFT22, SLC22A12, PRR18, ARL14EP, ZNF774, KBTBD11, KDM4A, VSTM2L, KCNK3, TPST2, DPF3, SERPINA1, SERTAD1, PROSER2, PRKAR1B, H6PD, TRNP1, KCNG1, AHNAK, NPBWR1, TIGD6, MTSS2, TSPYL2, CCDC9, ZBTB6, RAB35, CREB1, OR1M1, EBI3, FRMD7, TBX21, LONRF2, QPCTL, SNX29, ADD1, CSE1L, ANTXR1, CDX2, AP1B1, ZNF585A, TRPC5, RNF38, TMEM50B, ACBD6, UCP3, CCR7, SLCO3A1, VMA12, SLC2A13, GRAMD4, MAFK, SCRT1, GALNT1, IYD, AQP1, ID1, CHST9, SMIM10L2A, FOXE3, FBLN7, LGMN, ADAMTS5, GAL3ST3, TRPV3, KDM6B, TGIF2, SF3B3, GATC, GCKR, ITPK1, RASA3, NPPC, RAB31, PLPP6, MYO5A, SEMA7A, MPHOSPH8, FLVCR2, ZNF404, KRT2, ZC3H4, CDC42EP4, CHAF1A, RAX, GABRE, WDR3, METRNL, LRRC18, HPGD, TTC36, OR2M4, DCAF15, TMEM43, NSD2, PHF20, LHFPL4, GPRC5B, REXO4, GRIK3, PRKN, NUCKS1, FCRLA, SHOX, HSD17B13, MBD2, MAST4, EXPH5, SLC23A2, SDHAF2, PARD3B, TIMP4, PLG, SEC61A1, SERF2, INO80B, SCRT2, BMS1, TCERG1, LMBR1, CNTN1, ZNF496, ITPRIP, PATE3, SEC14L5, ST3GAL1, PDCD2, TCP10L, AGTR1, USP30, THSD7A, CHID1, PUM3, ADAMTS6, SECTM1, RNF180, SZRD1, TPBG, PLXNA1, AP1AR, G6PC3, AAK1, SEMA3G, KCNJ6, MAP2, ARHGAP18, PACS1
Column: aging-13-203543-s001.xlsx-Other-13_26-tRNA-Lys-CTT-1-M11-Unnamed_1
Caption: Target gene prediction of tDRs was conducted based on TargetScan and Miranda algorithms (**Supplementary Table 1**)

Genes (273): CT45A6, FHL1, DENND4C, SMIM30, SYDE1, UTY, GPR37L1, OLFML3, PDE9A, SIX1, THSD7A, SFPQ, MDM2, CLEC2A, C6orf132, DENND3, IDS, IL7R, TCF21, SERTAD4, MANBA, CNNM2, TSPAN2, RAD23B, VCF1, ABCD2, TERT, CLMP, PHLDB1, GABPB1, MRPL51, AHCYL2, ENTREP2, SBK3, XKR4, WDR59, USP34, TEKT1, STK24, RDH11, DDIAS, GDE1, ZNF648, PHF7, FOXN3, TMEM150A, SERINC1, IDI2, NKAPD1, DNAJB4, SP140L, ZFP90, VRK1, KDSR, STEAP4, AMOTL1, KLF1, PEX26, ERGIC2, GCSH, ANKS1A, SAMD5, GDI2, INSYN2A, ABCC6, DNAJC27, LIPG, ZNF576, PDE12, ARL6IP1, BRD3, CNDP2, KCNK1, METTL14, VSIG10L2, CSTF3, PIAS4, DSCAM, MTMR1, CHMP5, HFE, IGF2BP1, MBD5, GTF2H1, MARCHF1, RSL1D1, ENOX2, DRAM1, SMIM10L2A, POLH, TNFSF15, PPP2R3B, FUOM, ZNF292, OR2A42, ZFAND3, KLHL8, SLC17A8, TRPV3, NAMPT, CLMB, PHF20L1, ZCCHC9, DLD, GREM2, ACVR2B, BMPR2, MAPK8, SMC6, PNP, OR2M4, KDELR2, ARHGEF6, ZNF426, SYNPO2, CIBAR1, ATP10D, ANKRD34B, CTBP2, KLRC3, ZNF747, EDEM1, PLCXD3, QNG1, TRIM32, ART4, KIAA1328, KPNA1, ANKRD29, CELF2, UBB, KLK7, ZCCHC3, KIF14, TIGD4, SH3GLB1, DUSP3, UGT2B7, RBMXL1, ZNF471, CRISPLD2, OAS3, SKP1, KBTBD7, EPS8L1, COL6A5, CORO2B, BHMT, ARHGAP19, GNA12, CCDC184, HIPK2, CXADR, SPSB2, CDCA2, SPAG1, DCTN4, CSGALNACT2, RPA1, SEC62, KCNN3, AK4, TXNL4A, ZNF585A, HOXB5, CT45A1, CAMSAP1, MAP3K7, SERTM1, FOXK2, LGALSL, WIPI2, SIM2, TRAPPC11, WWP2, SLC5A12, LRP8, ERCC6, OR6A2, ITGA2, MOB3A, DHX8, TAF1, CSF2RB, NEK5, SKIDA1, NSFL1C, TEP1, PPP4R4, CAPN7, GAB2, CHP1, STARD4, ARHGEF7, B2M, CBLL1, THUMPD1, ZNF114, CREB3L2, TRPS1, BNC2, TMEM119, CAMKK2, GBA1, SLCO1A2, SLC6A20, HARS2, EZR, TPCN1, CXCL8, POLQ, CLEC5A, GLYR1, AKT1, SMG7, NFYA, ZDHHC5, SIK1, MMP16, MAP1LC3B, KL, SLC12A7, MAP3K13, ZNF546, TSHZ2, NALF2, ZNF44, RGS3, PITHD1, CA5B, FN1, PRDM16, DKK2, CCDC127, CRB2, CHSY3, THBS1, UBXN4, SFRP1, PSMD9, RAD9B, PTPRJ, TAP1, CCDC82, COX7C, TEK, ZMYM2, TEX2, ASAP2, IKZF3, CLEC2D, LIG4, SSBP2, BEX1, HDAC4, ARSD, CLPX, CEP170, TIMM21, EFCAB11, MYH10, TBL1XR1, RNF20, ZNF567, SFXN1, TACO1, FJX1, CYB5D1, STX7, FAM111B, PCGF3, PHLPP2, ANKDD1B
Column: aging-13-203543-s001.xlsx-Other-2_23-tRNA-Val-AAC-1-M7-Unnamed_1
Caption: Target gene prediction of tDRs was conducted based on TargetScan and Miranda algorithms (**Supplementary Table 1**)

Genes (146): ADAMTS6, SRF, CBL, MTDH, PRKN, SF3B3, SPRY4, ZNF616, RAD50, PACS1, ITPRIP, ARMCX6, PTPN9, AK6, TCERG1, ARL6IP6, PDXDC1, DUSP22, FAM43B, MYPN, NNAT, HACD2, GPR158, COLEC12, PARP8, CRTAP, MED14, TANC2, KIT, ARHGAP18, PPARGC1B, LYPD8, MED17, ODAD3, FOXE3, RPL24, ARHGEF12, GFOD1, PLPP6, NUP35, SOX13, TMEM43, CNTN1, CDK2AP2, MINAR1, KCNAB2, ATP9A, KCNJ2, COL11A1, THSD7A, PRKCA, TFAM, AP1AR, PXN, FBXW11, CNOT7, SYNE2, PTPRF, SERPINA1, RNF180, IFIT5, APOL3, ADGRE2, MRPL34, KLF2, GRIK3, ACTR3C, BMS1, WNT4, CLSTN2, KCNJ6, HPGD, SBF1, TIGD6, SEPHS1, KCNS1, LMBR1, ST6GALNAC5, ACVR2A, MAP6D1, CALN1, ADAMTS17, PGBDF, PUM3, PLCD4, PLOD1, MTMR7, FRMD7, KIF1C, TMEM181, ZBTB40, RARA, RASA3, APOL2, KCTD3, ZNF24, FLVCR2, ST3GAL1, BNIP2, TTC7B, ABHD4, IFT22, PTCD2, RHO, CNNM4, THPO, REXO4, ATXN1, HCFC1, PXMP4, CNGB3, TIMD4, PPP2R1B, TRAF1, SLC23A2, GEMIN7, SIMC1, KCNJ14, UPF1, OR2M4, RBM33, TMEM50B, SLC35B4, SLC25A37, SOBP, CDC42SE2, GDI2, TUBB3, PRDM10, HNRNPUL2, LMNB2, GON7, CACNG7, RNF38, SLC2A13, PPP2R5C, PRDM2, TCP10L, VEZT, DDB2, TBKBP1, CCDC92, ZNF493, ATG2B, ZBTB25, PON3
Column: aging-13-203543-s001.xlsx-other-14_33-tRNA-Lys-CTT-1-M2-Unnamed_1
Caption: Target gene prediction of tDRs was conducted based on TargetScan and Miranda algorithms (**Supplementary Table 1**)

Genes (518): TMEM134, GPR61, SETD3, DNAJB13, PSMD1, NANOS1, PAX8, ADAT1, SERINC5, RPL7L1, NR5A2, FIG4, PRR27, TGS1, RNF8, KIAA1143, CKS1B, MASP1, PINK1, SLC35E1, ELL, ALS2CL, INTU, VPS37B, AKIRIN1, PIK3R1, EIF4G1, ELOVL6, APOOL, ACTN4, LZIC, TCN2, LYPLA1, SLC30A9, CHRNB2, DESI1, TMEM154, PRIM1, TCTA, OSMR, TOR1AIP2, TATDN3, ARHGEF7, SNX22, ZNF862, RELCH, ATP6V1G1, DNAJC8, HEYL, TUBB, KDR, MSI1, ZNF611, GADD45G, DHRS4L2, ALKBH4, BTRC, KIAA0232, AQP4, SF3A1, BCLAF3, CRCP, TRIM7, CUX1, GAN, FMN1, SLC6A8, TMEM44, TAB3, ATP6V1C1, MCUR1, USP31, CCDC170, SEMA5A, MAFA, OPTN, KIF13B, HTT, PEX26, ERG, SCO1, HCAR1, CCDC117, RPS6KA5, NR6A1, TNFSF14, NSA2, PTDSS1, GNB4, OR2A5, GPRIN3, NAPA, PAFAH1B1, DSTN, C1RL, YPEL1, MORC3, WDR59, RBP2, TNPO1, C2orf72, SYT2, KCNK10, ETV7, MEF2D, BRCA1, PDLIM5, RBM43, SAMHD1, APBA1, FUT6, BAG2, CROT, C2orf68, ZNF491, MLXIP, SYK, BSDC1, DUXA, FASTKD4, MLLT6, FGD6, HSF5, WDR82, ZNF600, DAP, TEC, DOLPP1, G3BP1, PABPN1, TNRC6B, OLAH, LIN7A, ACTR1A, SOCS5, DECR1, IL13, CMKLR2, NUMBL, ICE2, POU5F2, P3H4, MMACHC, DNAJB2, B3GNT6, TERF2, CBFA2T2, FOXI2, COPA, FAM227A, STRIP2, GEN1, HSPA4L, ZFP36L2, TNFSF4, HCN2, OR2AG1, GARRE1, SPRED3, THTPA, UBE2H, UQCC3, C6orf132, CCDC106, SARM1, CA7, PDPR, TRIO, GM2A, OR2A42, NKIRAS2, LSM10, SLC9A6, DPY19L4, TXNDC5, LSG1, GATD1, ICOSLG, IDS, MPHOSPH9, HECW1, CENPM, KIDINS220, GPR12, SPTLC2, NECTIN2, WNT7A, NDUFAF7, TANC2, SLC2A3, TRARG1, MALL, PNRC1, CYP20A1, ETNK1, RAB11FIP4, TNFSF15, PAAF1, CER1, FAM163A, HFE, PPFIA2, SLC4A5, ZNF554, OR51M1, TNFRSF1B, ETNK2, SHE, ZKSCAN1, USP7, POLI, SRCAP, DCAF16, PYCARD, ZNF346, TCOF1, B3GALNT1, MSRB2, PCCB, SBNO1, TMEM214, SLC67A2, ZNF169, GABPB2, GJB3, COL23A1, ZNF572, GAS2L3, RBL1, CRKL, S100A16, ZNF772, RIPPLY1, CLN8, SLC38A9, NACC1, KALRN, GDF11, FNIP2, AP1M2, STUB1, SLC1A2, PAN2, C2orf15, PTAFR, PTPRJ, MAU2, CIAO1, ASB16, OR1D2, SIGLEC11, COQ7, NUDC, NUP155, PIR, UCP2, HSCB, KIF1C, CDK9, ZNF331, DFFA, NHSL2, XIAP, FBXL2, CYCS, ICMT, SLC19A3, DPEP2NB, OXNAD1, SIAH3, INPP5K, MMP17, ZKSCAN5, ZNF280B, TSC22D2, CRAMP1, NLRP10, UNC13B, CLEC5A, DHX8, NRARP, MSX1, FAM151B, TRPV2, KAZALD1, FOSB, YIPF4, RTF1, MIGA1, TTC23, STK16, APC2, TLCD2, MTHFR, CYP27B1, PCSK6, FAM162A, NCOA7, ZNF385A, GPATCH2, PDE8A, ZNF501, PFKFB3, ESF1, MX2, MRPS16, NCAPD2, SYAP1, SSTR1, PROSER2, CISD2, HK1, ZNF527, LLPH, MYOZ3, OR51D1, SH2D4A, TFDP2, ARK2C, MVK, RXRA, B4GALT5, KIAA1958, LEPR, ZNF793, HASPIN, RBMXL1, C19orf47, DZIP1, PNP, FAM120A, DEGS1, MX1, TP53INP2, DLG3, CEP57L1, SEL1L, ARL3, ATP6V1E1, METTL22, MYT1, CTXN1, GPR155, DNAJC30, ZNF506, ROS1, GJC2, GSC2, NMT2, CCNP, TMEM200C, NOTCH1, IKZF3, BMP7, USF3, ZFR2, MEGF9, ZNF71, PLA2G4E, PALM2AKAP2, GRAP2, UPF2, PCLAF, SLC29A4, ZDHHC18, SH3BP2, ROCK2, CTAG1B, ATP8B1, MED23, SLC35F5, UQCC6, TRIM44, SAV1, NIFK, CENPC, GPR65, SEPTIN14, TOMM20, GPR183, POLR3D, RBM47, CDC37L1, ITPRIPL1, AMER3, GNE, EHD3, MIMS2, TRIM38, EMILIN3, ARFGEF3, MLYCD, RAD52, C3, CNKSR3, ARNT, PRR14L, SAMD10, IFNAR1, CTIF, PLPBP, SNX9, SMU1, HAS2, SYNPO, FBXO25, MESD, GOSR1, ROPN1B, ADD1, ZNF655, HYCC1, PIK3CD, PLIN5, ZNF761, FHOD1, PRR11, HDAC11, DDX51, SLC33A1, CDH6, ZNF264, RPAP2, ZNF468, FNTA, GTF2I, DCP1A, MOGAT3, CC2D1B, LIMS1, FBXO10, IDE, TRUB2, EPHA8, SESN3, PLAAT4, FHIP1A, SEC22C, NUP50, SNX29, CPTP, CMTR1, PURB, CEP72, TMUB2, ERLIN2, THUMPD3, MR1, TMEM45B, ADHFE1, NLN, ZNF432, GATA2, BCAP29, MPP7, PIP4K2B, SLC48A1, BICD2, ZNF714, COG8, MRPL3, KIF11, PARVA, HLA-DOA, NLRP9, UBE3C, HOXA10, UBOX5, KIF5C, CRIPT, TTN, PRDX3, HDAC2, UBA52, NTRK1, ATXN7L3, PNPT1, TAB1, TAS2R5, FAXC, MRPL57, FASTKD2, AIRIM, STPG1, OR4Q3, BHMT2, GPR20, FBXL16, ATIC, GRIPAP1, CABLES1, ILF3, TBC1D22B, RNF222, BCL2L2-PABPN1, REXO4, OR7A17, FUT3, SLC8A2, SH3GLB1, KLB, ADM2, KCNJ2, ANGEL1, SMIM14, SFMBT1, METTL16, ZMYM1, HLX, SMOX, ARNT2, OR4M1, GRB2, KCNC4, DCAF11, ZMYM4, FOXE1, KYAT3
Column: aging-13-203543-s001.xlsx-other-3_35-tRNA-Lys-CTT-1-M2-Unnamed_1
Caption: Target gene prediction of tDRs was conducted based on TargetScan and Miranda algorithms (**Supplementary Table 1**)

Genes (128): ARHGAP18, PRKN, VEZT, SPRY4, MRPL34, MYPN, PTPN9, GON7, OR2M4, ZBTB25, ADAMTS6, SLC35B4, NUP35, SYNE2, PRDM2, PGBDF, PACS1, PUM3, RAD50, PPARGC1B, TIMD4, PDXDC1, WNT4, HPGD, CNOT7, PLPP6, PON3, FAM43B, CBL, PARP8, ADGRE2, SEPHS1, TFAM, THSD7A, GPR158, PPP2R1B, TMEM50B, FRMD7, ARL6IP6, SOX13, COL11A1, GFOD1, GRIK3, TIGD6, ACTR3C, RBM33, ZNF616, CLSTN2, ODAD3, ATG2B, ZNF493, TMEM181, TTC7B, BNIP2, HACD2, DDB2, HNRNPUL2, PXN, SLC2A13, KCNS1, IFIT5, MED14, PXMP4, PTPRF, COLEC12, KIT, ST3GAL1, BMS1, CALN1, CACNG7, UPF1, REXO4, CCDC92, CDC42SE2, TCP10L, PTCD2, PRDM10, ARHGEF12, TANC2, HCFC1, MTDH, RNF180, ATXN1, ST6GALNAC5, ARMCX6, ZNF24, RPL24, APOL3, TCERG1, MED17, PLCD4, APOL2, SIMC1, GDI2, KLF2, KCNJ6, RARA, MTMR7, ATP9A, DUSP22, KCTD3, SERPINA1, SF3B3, ADAMTS17, RNF38, CNGB3, AP1AR, TBKBP1, IFT22, TMEM43, PPP2R5C, KCNJ2, RASA3, FLVCR2, ITPRIP, FBXW11, KCNJ14, SLC23A2, SBF1, LMBR1, SOBP, KCNAB2, PRKCA, KIF1C, CRTAP, GEMIN7, NNAT, CNTN1
Column: aging-13-203543-s001.xlsx-other-14_28-tRNA-Lys-CTT-10-Unnamed_1
Caption: Target gene prediction of tDRs was conducted based on TargetScan and Miranda algorithms (**Supplementary Table 1**)

Paper: PMC8507262
